Paper: PMC11421325
Gene lists read by software from the paper's tables and supplementary files (Rummagene). Names were converted to human gene symbols, whatever the organism studied; row order is not kept.

Column: BLOODA_ADV-2024-013047-mmc2.xlsx-Sheet1-gene
Genes (316): ZEB2 NUSAP1 HOPX RYR3 TLN1 SGIP1 HDC RPS4Y1 RNF220 BTF3 PAN3 GP9 GP1BB CTSG MYL12A ANXA1 PAG1 GADD45B PIK3CD VPREB1 CACNB2 TESPA1 S100A9 LTB CGGBP1 SLC24A3 RPS26 HMGN2 RPL8 ATP8B4 PRKCB RPS28 POLQ ARPP21 FAM178B TREML1 PPP1R16B RPS13 CD74 SFXN1 IGF2 CD99 FRMD4B SND1 ZNF804A HLA-DRB1 AREG LGALS1 RAB11A FBXL7 MLXIP STT3B RPL7A AFF3 OAZ1 ATP2C1 FTH1 TEX14 FNIP1 S100A4 PTMA NRIP1 OSBPL10 CNRIP1 CCL5 ZFP36L2 UBE2H EGFL7 BLVRB HLA-DRA FCER1G GAB2 BTD PRTN3 LRBA DTL ZBTB16 ACTB NFIA ATP2B1 RBPMS OSBPL9 IGFBP7 MPC2 S100A10 MEF2C FTL NME1 PLK2 CTSS DNTT CPA3 GYPC CDK14 CAVIN2 IER2 STMN1 DEPTOR PF4 BRIP1 CD79A CLNK NFIB NAMPT RAB32 ACSM1 RAN G0S2 ZBTB20 NFKBIA IFI27 MLLT3 STXBP5 MEOX2 PSTPIP2 TMEM14C NME2 HLF ATAD2 PAX5 IP6K1 ZNF385D PROM1 PTK2 YBX1 NKG7 NEGR1 TAOK3 ADGRG6 ID1 SESN3 RIPOR2 OSBPL3 GAPDH GSTP1 P4HB CAMK2D TCL1A COTL1 RPS15 VCAN NPW DENND5A BACH2 CKS1B HLA-DQB1 MS4A1 ACSL1 CELF2 JCHAIN RPL39 PALM2AKAP2 RAPGEF2 TYMS MED13L ABCG1 NLGN1 TPI1 COL4A2 IGLL1 IQGAP2 MT2A CHST11 PELI2 CXCL8 TUBB RALGPS2 VPREB3 DLGAP2 AZU1 PCLAF PTBP2 PIK3R5 FABP5 CFD HLA-DQA1 PPBP DUT ACSM3 IGF2R H1-5 BMP2K THBS1 NAA38 LYZ TAFA2 RPL12 MECOM RPL11 ANGPT1 TUBA4A PDE1A SERPINB1 MME SCN3A HMGB2 NIBAN1 SH3BGRL3 MAPK14 HSP90B1 AVP CALR TFPI2 TMEM131L TYROBP APOC1 DNAJC1 S100A8 ITPR2 FBXW11 ELMO1 CALN1 HELLS MAGT1 SCAI HSPE1 COL4A1 MYC MCTP1 EBF1 LSAMP JUNB DNMT1 IGF2BP2 NKAIN2 SH3D19 HSP90AA1 ELANE FAU PIK3R1 RPL22L1 CMTM7 H4C3 FAM3C FGFR1 RBM47 FNDC3B DGKD MPO C1QTNF4 GNG11 ELOVL5 HPGDS NBAS TOP2B MED12L PLXDC2 CRIP1 RGS18 INPP4B RORA CLEC11A PBX1 RPL5 HMGB1 MEIS1 ZNF704 ARHGAP24 PRG2 CRACD TFPI ATP5MC1 SLC39A8 CPPED1 MT-CO3 PPIB EIF2AK3 THRB ABCA1 AOAH TMSB4X TUBB1 S100A6 BANK1 LDB2 MCTP2 AKAP12 VIM RPS7 CTNNBL1 C1QBP MAGI1 PLCB1 SH3RF1 RPL14 ENO1 BST2 CD109 SOCS2 JUND CAV1 DIAPH3 UTY MS4A3 PLEK RNF130 NRGN SRGN PDE4D CENPU RANBP1 XRN1 FOXO1 CD79B KCNQ5 HLA-DPA1 RPL29 CST3 H2AZ1 CRHBP ARL15 CNTNAP2 CENPF MIF TUBA1B TTC7A
